Paper: PMC3787098
Source: Rummagene, which extracts columns of genes from supplementary tables. Genes are given as human symbols even where the study used another organism, and not in the table's order.

Column: pone.0075170.s001.xls-Table_S2-Unnamed_1
Caption: Table S1 in **File S1**  Table S1. Candidate genes chosen based on biological interest. Table S2. SNPs tested for replication. Table S3. SNPs that passed quality control. Table S4. Logistic regression analysis results for SNPs with pG<0.05 before multiple testing correction. Table S5. The best model for rs33003 in European-ancestry DLBCL vs. controls is the recessive model.(XLS)  Click here for additional data file
Genes (30): CTLA4, IL10RA, IL4R, HFE, RAG1, LTA, TLR4, BCL2L2, APEX1, IL2, ITGAM, MTHFR, ERCC1, ERCC2, TGFB1, XRCC3, CASP9, MSH2, ERCC5, IL1RN, CXCL8, CCND1, MTR, IL4, BCL2L11, TLR2, IRF5, ABCB1, WRN, MGMT

Column: pone.0075170.s001.xls-Table_S3-Unnamed_1
Genes (116): ITGAM, RELB, AGTR1, BIN3, POLB, RAD54B, TP53BP1, BCL11A, RPA1, CD69, CCL5, XRCC3, SPIB, MTR, ERCC5, STAT3, UNG, RASSF1, ITCH, CASP10, CD74, JAK3, E2F1, LIG4, IL10RA, CASP1, BIRC3, MDM4, CCND1, RAG1, IGFBP3, E2F2, RAD51, PARP1, IFNB1, PAX5, CDKN2A, CASP3, LIG3, IL6, RB1, MSH6, BMF, TNFSF10, HFE, E2F3, BCL2L2, IFNG, NFKB2, CHEK1, CFLAR, FASLG, CASP4, SPP1, AICDA, REL, EMSY, APEX1, BAD, LIG1, WRN, YY1, MTHFR, NFKB1, EXO1, NEDD4, IL1RN, IL7, IL2, IL7R, HIC1, CD81, BCL2L1, RAD52, BIK, IRF5, MSH2, LTA, PRMT5, ERCC2, CASP8, TP73, MSH3, ATR, TYMS, IL4, APAF1, RELA, XRCC1, ZFX, PTEN, IFNAR2, H2AZ1, JAK1, OGG1, CDK7, CDH22, BID, POLD1, IRF4, CTLA4, HINT1, CD40, CHEK2, XRCC4, BAK1, MGMT, PRDM1, MYC, TLR2, PLK1, BRD2, XRCC5, CXCR2, PMS2, CXCL8

Column: pone.0075170.s001.xls-Table_S4-Unnamed_2
Genes (65): RELB, MSH6, LIG1, CD40, ZFX, BMF, CASP8, RAG1, RELA, REL, E2F3, IFNB1, BIN3, E2F2, BAK1, EXO1, ITCH, IL7R, PRDM1, IGFBP3, CASP4, TNFSF10, CASP1, XRCC4, MGMT, IL6, PMS2, IL7, ERCC5, HIC1, BCL11A, EMSY, LIG4, CHEK1, BIK, RPA1, JAK1, NFKB1, IFNAR2, MSH3, CDKN2A, RAD54B, CDH22, MDM4, LTA, APEX1, XRCC5, BID, RASSF1, RB1, YY1, APAF1, CD69, CXCR2, TP73, CHEK2, LIG3, PAX5, NEDD4, CASP10, IRF4, PARP1, ATR, CASP3, JAK3
